Paper: PMC7149961
Gene lists read by software from the paper's tables and supplementary files (Rummagene). Names were converted to human gene symbols, whatever the organism studied; row order is not kept.

Column: main.nxml--Gene
Caption: and involve host virus interactions, innate immune signaling, interferon related pathways and cytokine responses (**Table 1**)  Genetic polymorphisms possibly associated with severity of respiratory virusesCCR5KIRIFTIM 3FcyRIIaNLRP3rs10754558 (3′UTR)HLAMBL2MxAOAS1TLR3VDRJUNIFNA5NOS2AFCER1A
Genes (11): OAS1 CCR5 NLRP3 MBL2 VDR IFNA5 MX1 TLR3 FCER1A JUN NOS2
